Paper: PMC10166923
Source: Rummagene, which extracts columns of genes from supplementary tables. Genes are given as human symbols even where the study used another organism, and not in the table's order.

Column: CAM4-12-10105-s003.docx-0-Genes
Caption: by adopting the TL988 Real‐Time PCR system. qRT‐PCR primer sequences are presented in Table **S1**  Table S1  Click here for additional data file
Genes (5): MIPEP, GAPDH, ISCU, CPT2, NFS1
